Paper: PMC4756718
Gene lists read by software from the paper's tables and supplementary files (Rummagene). Names were converted to human gene symbols, whatever the organism studied; row order is not kept.

Column: srep21591.nxml--Gene
Caption: significance in the larger cohort of patients who received IV-only adjuvant chemotherapy (Fig. 2). **Table 4**  Comparisons of mean RMS times between patients treated with IP versus IV chemotherapy selected by relative expression quantile range∆PFSIP-IV(months)DGAT1BCAT1GPAA1TSHRLMAN2FZD5FZD4STT3ACD82ST6GAL1APC2SUCLG2UGDHMTHFRFUT9
Genes (15): APC2, BCAT1, CD82, DGAT1, FUT9, FZD4, FZD5, GPAA1, LMAN2, MTHFR, ST6GAL1, STT3A, SUCLG2, TSHR, UGDH

Column: srep21591-s3.xls-DAVID_report-ID
Caption: Supplementary Dataset 2
Genes (38): AASS, ALPI, APC2, ASPA, BCAT1, CD82, CHST1, CMA1, DAO, DGAT1, FBP2, FBXO2, FUT8, FUT9, FZD4, FZD5, GCNT1, GCNT4, GPAA1, GPI, HLCS, MTHFR, NANS, NCAM2, NRG1, PAH, PER1, PLA2G2F, PYCR1, RPE65, SLC2A4, ST3GAL1, ST6GAL1, STT3A, SUCLG2, THPO, TSHR, UGDH
